Paper: PMC4573873
Gene lists read by software from the paper's tables and supplementary files (Rummagene). Names were converted to human gene symbols, whatever the organism studied; row order is not kept.

Column: pone.0138213.s001.xlsx-Sheet1-top_k-_gene_combination_k_1_2_20_which_can_distinguish_breast_cancer_from_all_other_cancers_and_breast_cancer_from_control_samples_with_following_accuracy
Caption: samples with 99.9% accuracy. For detailed information of comparisons, we refer the reader to **S1 Table**  List of gene signatures, whose expression pattern can best distinguish breast cancer from other cancers, and breast cancer from control samples.(XLSX)  Click here for additional data file
Genes (20): RAD21, COPA, PKM, CD9, AEBP1, TRPS1, SPINT2, EPRS1, ARL6IP1, CDH1, HDGF, NAT1, SH3BGRL, GATA3, EVL, LUM, CALR, NPNT, STAT1, CLTC

Column: pone.0138213.s008.xlsx-blood-23-gene_combination_is_selected_to_be_the_best_distinguisher_between_the_T3-4_group_and_the_T2-T1_group_with_a_99_4_classification_accuracy
Caption: 97.2% classification accuracy. The detailed gene lists of these stage biomarkers are given in **S8 Table**  Gene lists, whose corresponding proteins severs as potential blood and urine biomarkers for breast cancer stages.(XLSX)  Click here for additional data file
Genes (41): GPR39, NLRP12, SAMD4B, MPP2, ATP6V1C1, UGT1A5, NDST3, LAMP3, SMPDL3B, CLGN, TREML4, NFKB2, GFM2, CTNNA1, MCM4, RFPL3, SEMA4A, FGD6, CAPZB, SEPTIN12, UNC5B, HHLA2, ADGRG1, CERCAM, GABRD, MARCHF10, POTEH, BRDT, CLEC4C, SAE1, FRRS1, AZIN1, TRAF3, EFNA2, MAPKAPK3, ARL8B, RMND5B, RAET1L, SYT17, CST6, FIG4

Column: pone.0138213.s008.xlsx-urine-19-gene_panel_is_predicted_to_be_able_to_best_distinguish_the_T3-4_group_from_the_T2-T1_groups_with_an_87_6_classification_accuracy
Genes (37): MACROH2A1, CAPZB, KRT3, RIMKLA, NFS1, HHLA2, RAB15, ARL8B, DYNLT2B, MFAP3, MATR3, GNPDA1, H2AC4, PFN3, CERCAM, HSPA9, GKN2, KRT80, HNRNPD, SEMA4A, SAE1, YWHAB, ASAH1, DNASE1L2, CPNE9, POTEH, CPNE3, LAMP3, VSTM2A, PKLR, AAR2, CLGN, NRCAM, KRT34, UNC5B, SMPDL3B, C1QL1

Column: pone.0138213.s006.xlsx-36-gene_protein_in_blood-36-gene_combination_whose_protein_concentration_level_may_be_the_most_distinguishing_between_breast_and_other_cancers_in_blood
Caption: ARNT2, FOXRED2, ALDH18A1, RSAD2, TGFB3, PCK2 and SERPINA3, with detailed prediction data given in **S6 Table**  Gene lists, which corresponding proteins may serve as potential blood and urine biomarkers for breast cancer.(XLSX)  Click here for additional data file
Genes (36): ATP2A3, ARNT2, ZNF217, CALR, FKBP4, TMED3, NEBL, PARP1, RSAD2, AEBP1, MAPKAPK2, FOXRED2, ALDH18A1, VAV3, CCT3, PGK1, TGFB3, EFNA1, LUM, CREB3L4, SERPINA3, SIPA1L3, GBP5, TTLL12, ABHD2, SPINT1, MAZ, NHSL3, REPS2, KDM5B, PDXDC1, STAT1, POGK, PCK2, NPNT, PRSS8

Column: pone.0138213.s006.xlsx-15-gene_proteins_in_urine-15-gene_combination_whose_protein_concentration_level_may_be_the_most_distinguishing_between_breast_and_other_cancers_in_urine
Genes (15): SMARCA4, EFNA1, HLA-DQA2, EZR, H3-3A, MACROH2A1, NSF, H2AZ1, CLTC, RAB31, B4GALT3, NPNT, SEMA4A, CDH1, H2AC6

Column: pone.0138213.s004.xlsx-Supplementary_Table_S4-List_of_the_227_breast_cancer_stage_associated_genes
Caption: their expression levels correlate with cancer progression from T1 through T3-4, as detailed in **S4 Table**  List of the 227 breast cancer stage associated genes.In the table, the column p value and sign represent the p value of the differential expression and up (“+”) or down (“-”) regulation between the two labeled classes, respectively. The TCGA RNAseq data analysis results and microarray validation results are colored in green and yellow respectively while “IS” represents insignificant. Blank elements in the validation columns suggest the genes are non-differentially expressed in the RNAseq data.(XLSX)  Click here for additional data file
Genes (213): YIPF5, C1QL1, EMX1, NDUFC1, BHLHE40, DNAAF5, RALGAPB, DDB1, GREM1, KLF1, RCAN3, WASHC5, SPATA45, PGAM4, MFAP3, DLX1, CLGN, BLTP3B, NLRP12, CCNF, CIB4, ADGRG1, TOR1B, ATP7B, C2CD4A, RMND5B, MTFR1, KCNJ3, TRIML2, BRDT, SCNN1A, DHX29, KRT80, PKLR, IFNA4, EPHX4, TMEM127, MATR3, ABHD4, CORIN, HDAC8, TRPC4AP, HSD17B6, MPP2, IFT122, SYT17, CLEC4C, GFM2, LRRC75A, CMBL, CLDN6, H2AC4, HARS2, PTK2, JAKMIP1, B4GALT1, SMARCE1, NFKB2, SH3BP5L, CACNG8, KRT34, HMBS, SLC35F4, CAPZB, RAB15, UGT1A5, EMC3, EFNA2, SLC35A3, RBM14, N4BP3, ARL8B, LENEP, BCL2L1, CAPN14, PFN3, AZIN1, CGA, ABHD16B, FAF2, NUP188, NCOA6, ANXA10, IPPK, LAPTM4B, TCHH, PCDHA8, FBXL7, RAP2C, NDE1, ABCB9, SMPDL3B, STIP1, SAE1, NECAB3, UQCRQ, OTX2, NFS1, DAZAP2, DDX41, KRT3, LPCAT3, SLC6A1, GPR39, DAXX, FAM114A2, APMAP, SLC25A24, BCL2L11, PTPN23, AAR2, CABYR, HID1, DNAJC15, HSBP1L1, FIG4, CPNE9, LAMP3, WDR54, KCNF1, POU2F1, ANKRD55, NPSR1, CTNNA1, UBQLN1, ERGIC1, PRAMEF8, DAPP1, GPR6, POTEH, ITGB7, MRPL13, IDO1, RIPK3, SPIDR, NRCAM, CACNA1A, ASAH1, FGD6, RBM12, AIMP2, GPAA1, GKN2, ABCC5, CSNK1A1, VRK3, DYNLT2B, SLC4A2, GRPEL2, MAPKAPK3, CST6, GABRD, RCE1, C1orf141, POLE3, LILRA4, ABCA12, GNPDA1, OR6K3, TREML4, CUEDC1, MCM4, TMPRSS3, TBR1, DNASE1L2, FRRS1, ZMAT2, GRPR, VSTM2A, NHP2, CXXC5, HHLA2, GPHRB, CNNM4, VPS37C, EIF3C, IL20, CASP6, TCL1A, CERCAM, GRM8, AGR3, PRDM4, BLVRB, EEFSEC, PITX1, HNRNPD, NDUFAF6, YWHAB, MACROH2A1, RAET1L, TRAF3, PRR15L, MRPS21, CHST15, WFDC13, TNIP3, ATP6V1C1, RFX5, SEMA4A, SAMD4B, NDST3, RIMKLA, DCPS, SDC1, PLAAT2, HSPA9, CPNE3, LRFN2, AP3S1, UNC5B, TYW2, RFPL3

Column: pone.0138213.s002.xlsx-Supplementary_Table_S2-List_of_the_324_breast_cancer_grade_associated_genes
Caption: three cancer grades WD-MD-PD has been identified of 324 up-regulated genes, as detailed in **S2 Table**  List of the 324 breast cancer grade associated genes.In the table, the column p value and sign represent the p value of the differential expression and up (“+”) or down (“-”) regulation between the two labeled classes, respectively. The TCGA RNAseq data analysis results and microarray validation results are colored in green and yellow respectively while “IS” represents insignificant. Blank elements in the validation columns suggest the genes are non-differentially expressed in the RNAseq data.(XLSX)  Click here for additional data file
Genes (321): CENPA, FBN2, ARPC1B, CKAP2, DNA2, C21orf58, ASPM, DCAF13, CLSPN, KIF18B, ATAD2, ZWILCH, LSM4, STIL, GGCT, OIP5, CILP2, CDC7, UBE2T, CENPU, HJURP, CHAF1B, RAD51AP1, HASPIN, BGN, PSMG3, XRCC2, MUC1, KIF4A, HMGB3, HPRT1, PRR15, GMIP, BUB1B, KNL1, CFAP157, FOXP3, ARHGAP11A, ESPL1, BLOC1S3, CDC25C, CAMK2N2, MAGOHB, GPRIN1, KIFC1, COL1A1, RUMY1, NCAPG, CXCL11, RTKN, MATN3, CDKN3, BLM, GPR160, CENPE, MYBL2, MAD2L1, TYMS, ROGDI, SKA3, RFC2, E2F8, CELSR1, ANLN, ZBED2, GPSM2, RAD51, ZMYND10, ARV1, HMMR, ESCO2, MANF, NME1, MRPL3, CDCA5, ARPC5L, MFSD12, HDGF, ECT2, LCA5L, PIERCE1, CDCA3, PACC1, NDC80, VAV3, COL1A2, CHEK1, EXO1, WDHD1, MELK, CCNE2, TESMIN, TIMP1, RRM2, MCM10, TOMM40, GEN1, TNFSF4, RPL39L, CDH11, DEPDC1B, ADM2, GINS1, MXRA5, ASF1B, CEP55, FBXL16, RHBDD3, S100A11, STMN1, PARPBP, DDIAS, EME1, DYNC2I2, HM13, FANCI, DRC10, HSPE1, PARN, KIF18A, RTKN2, SACK1D, GPR84, TRIM46, SPAG5, CCNA2, PKMYT1, KIF15, TUBA1C, PCNA, NEK2, CLIC3, CXCL10, RCC2, SNRPA1, MSR1, MND1, DPP3, CCNB1, KIF23, NUF2, ZNF138, METRN, ZNF239, PTTG1, ERP27, NCAPG2, UBE2S, RUMY2, MYCBP, PSMC4, ARHGEF39, RECQL4, E2F1, DEPDC1, IL18, TFAP2A, C2orf15, CLEC5A, RACGAP1, LRRC59, TEDC2, KIF20A, MRPL13, TIMELESS, TTK, RNFT2, CCDC167, CENPP, CHEK2, FANCA, FCGR3A, TONSL, CELSR3, BRCA2, PRC1, CNIH2, LMNB1, MRPL47, TIMM17A, PLK1, LOXL1, KIF2C, BRMS1, CCNF, CDCA2, LAGE3, EZH2, CDK1, CREB3L1, RABEP2, INHBA, SKA1, NUSAP1, COL5A1, TTC39B, CDC6, H2AX, FGD3, POC1A, CREB3L4, PRR11, COL3A1, MTFR2, DDX39A, CA12, DIAPH3, TMED9, RAD54B, KIF14, DIO1, GPX8, SLC52A2, ARHGAP11B, CDCA8, PSMD14, MCM4, YDJC, SHCBP1, CENPM, RASL11B, SH3BGRL3, TACC3, POLE2, SYCE2, FOXM1, CCNB2, AURKB, MTHFD2, FAAH2, PFDN2, NEIL3, TROAP, TXN, PSRC1, BUB1, MAL2, CENPF, TRIP13, BAK1, CDC45, KIF11, RNASEH2A, RHNO1, AURKA, LPCAT1, ZNF695, SNRPG, POLQ, EDN2, NOD2, ARNT2, CIT, GOLM1, TLE3, RUSF1, CDCA4, ADAMTS6, SFXN5, ALG3, NACC1, CKAP2L, PRLR, ERCC6L, RUMY4, JPT1, PLK4, ESRP1, SQLE, HES6, PARD6B, TRIM59, TOP2A, SGO1, RAD54L, PAXX, PPP1R14B, AMACR, ATP8B1, DNAJC1, REEP4, TMEM97, EIF2AK1, CENPI, TNFRSF18, GTSE1, ADAMTS14, TBC1D7, FEN1, MKI67, FAP, DLGAP5, ORC6, TBC1D31, ZBTB41, ZWINT, SMC4, SMARCA4, IQGAP3, KCTD5, COL5A2, TPX2, ASPN, LMNB2, TUBB3, PKIB, FCGR1A, CBX3, CFL1, PRXL2B, TK1, KPNA2, KMO, RMI2, PRDX1, NCAPH, TTYH3, FOXA1, YIPF1, IDH2, SEC61G
